Paper: PMC9315351
Source: Rummagene, which extracts columns of genes from supplementary tables. Genes are given as human symbols even where the study used another organism, and not in the table's order.

Column: DataSheet1.xlsx-Stable6-Supplementary_Table_1_Top_100_genes_with_similar_expression_pattern_to_HROB_C17ORF53_gene_from_all_tumor_types_of_TCGA_datasets_by_GEPIA2
Caption: Click here for additional data file
Genes (99): AUNIP, BRCA1, BUB1, BUB1B, CCDC138, CCNB1, CCNB2, CDC25A, CDC25C, CDC45, CDCA3, CDCA5, CDCA8, CENPH, CENPO, CENPU, CEP85, CHAF1A, CIP2A, CLSPN, DBF4, DBF4B, DDIAS, DIAPH3, DLGAP5, DTL, EME1, EXO1, EZH2, FANCA, FANCD2, FANCI, FIRRM, GINS1, GMPS, GTSE1, HASPIN, HJURP, KIF11, KIF15, KIF18A, KIF18B, KIF23, KIF24, KIF2C, KIFC1, KNL1, KPNA2, LMNB2, LRR1, LYAR, MCM8, MIS18A, MND1, MTFR2, NCAPG, NCAPG2, NCAPH, NEK2, NUF2, NUP155, OIP5, ORC1, ORC6, PBK, PKMYT1, PLK1, PLK4, POC1A, POLR2D, PPM1G, PRC1, PSMC3IP, RACGAP1, RAD51, RAD51AP1, RAD54L, RFWD3, SASS6, SGO1, SGO2, SKA1, SPAG5, SPDL1, SUV39H2, TAF5, TDP1, TEDC2, TICRR, TIMELESS, TPX2, TRAIP, TROAP, TTK, TUBG1, UBE2S, XRCC2, ZWILCH, ZWINT

Column: DataSheet1.xlsx-Stable10-The_genes_derived_from_string
Caption: Click here for additional data file
Genes (49): AUNIP, AURKB, BRD1, BRPF1, BRPF3, CCNF, CDC20, CDC25C, CDC45, CDT1, CNOT3, CNOT4, CSTF3, CXXC1, DIDO1, EEPD1, FBXL19, FOXM1, GGA3, GINS2, GLYR1, GTSE1, HDGF, HDGFL1, HDGFL2, HDGFL3, HROB, INTS3, KDM7A, KIF2C, LEKR1, MED12, MED12L, MED13, MED13L, MLH3, PSIP1, SRBD1, SUPT6H, TAF7, TAF7L, TOM1, TOM1L1, TOM1L2, TPR, TRIP12, TROAP, UPF2, USP10
